Paper: PMC5074546
Gene lists read by software from the paper's tables and supplementary files (Rummagene). Names were converted to human gene symbols, whatever the organism studied; row order is not kept.

Column: pone.0164646.s003.docx-0-Human_Receptor_or_Enzyme
Caption: relevant receptors, and the cytochrome P450 enzymes 1A2, 2C9, 2C19, 2D6, 3A4 (details in **S1**)  Selectivity profile towards other chemokine receptors, cytochrome P450 enzymes and hERG patch clamp test.(DOCX)  Click here for additional data file
Genes (21): ACKR3, C5AR2, CCR1, CCR10, CCR2, CCR3, CCR4, CCR5, CCR6, CCR7, CCR8, CCR9, CMKLR1, CMKLR2, CXCR1, CXCR2, CXCR3, CXCR4, CXCR5, CXCR6, FPR1
